Paper: PMC10843587
Gene lists read by software from the paper's tables and supplementary files (Rummagene). Names were converted to human gene symbols, whatever the organism studied; row order is not kept.

Column: v319.xml-Table_1-Gene
Genes (10): DSG1, LRRC32, TGFB1, CAPN14, FLG, SPINK5, TSLP, EMSY, CRLF2, STAT6
